Paper: PMC9894574
Gene lists read by software from the paper's tables and supplementary files (Rummagene). Names were converted to human gene symbols, whatever the organism studied; row order is not kept.

Column: bcd-21-0192_table_s1-s21_suppst1-st21.xlsx-ST3-Supplementary_Table_S3_Genes_for_targeted-capture_sequensing_panel
Caption: Click here for additional data file
Genes (96): ABCB7, ABL1, ACIN1, ACSM2A, ADA2, AKT1, AKT2, AKT3, ALAS2, ALDH1B1, ALK, AMIGO3, ANKRD26, APC, AR, ARHGEF10, ARID1A, ARID1B, ARID2, ASH1L, ASXL1, ASXL2, ATF7IP, ATG2B, ATM, ATR, ATRX, AURKA, BAALC, BAP1, BCAS1, BCL11A, BCL11B, BCL2, BCL2L1, BCOR, BCORL1, BLM, BOD1L1, BRAF, BRCA1, BRCA2, BRCC3, BRIP1, C1QTNF3, CAD, CALR, CBFA2T3, CBFB, CBL, CBLB, CCND1, CCND2, CCND3, CDAN1, CDC25C, CDH1, CDH23, CDK4, CDK6, CDKN1B, CDKN2A, CDKN2B, CEBPA, CHEK2, CLCN6, CREBBP, CSF1R, CSF2RA, CSF2RB, CSF3R, CSNK1A1, CTC1, CTCF, CUX1, DAZAP1, DCAF7, DCC, DCLRE1C, DDR2, DDX41, DHX15, DHX30, DICER1, DIS3, DKC1, DNAJC21, DNM2, DNMT3A, DOCK4, DOT1L, DST, DYNC2H1, E2F6, ECT2L, EED

Column: bcd-21-0192_table_s1-s21_suppst1-st21.xlsx-ST3-Unnamed_1
Caption: Click here for additional data file
Genes (99): EGFR, ELANE, ELF1, EP300, EPO, EPOR, ERBB2, ERBB3, ERBB4, ERCC4, ERF, ERG, ESCO2, ETNK1, ETS1, ETS2, ETV6, EZH2, FANCA, FANCB, FANCC, FANCD2, FANCE, FANCF, FANCG, FANCI, FANCL, FANCM, FBXW7, FGFR1, FGFR2, FGFR3, FGFR4, FLI1, FLT3, FUS, GATA1, GATA2, GFI1, GFI1B, GIGYF1, GIGYF2, GLIS2, GLRX5, GNA11, GNAQ, GNAS, GNB1, GNB2, GNL2, GPR171, GSE1, GSKIP, H3C10, H3C7, HAX1, HCFC1, HCN1, HDAC8, HLTF, HNRNPK, HOXA9, HRAS, HSPA9, IDH1, IDH2, IDH3A, IDH3B, IFNA7, IGF1R, IGHMBP2, IKZF1, IKZF2, IKZF3, IRF1, IRF2, IRX1, ITGB1, JAK1, JAK2, JAK3, JARID2, KANSL1, KAT6A, KDM5A, KDM6A, KDR, KIT, KLC2, KLF1, KMT2A, KMT2C, KMT2D, KMT2E, KRAS, LIN28A, LTN1, LUC7L2, MAD2L2

Column: bcd-21-0192_table_s1-s21_suppst1-st21.xlsx-ST3-Unnamed_2
Caption: Click here for additional data file
Genes (99): MAP2K1, MAP4K2, MBD4, MBNL1, MDM2, MECOM, MED1, MED12, MET, MGA, MLLT10, MN1, MPL, MRE11, MTOR, MYB, MYC, MYD88, MYH11, MZF1, NBEAL2, NCAPD2, NCOR1, NCOR2, NDUFB11, NEURL1, NF1, NF2, NFE2, NFIA, NHP2, NIPBL, NOL3, NOLC1, NOP10, NOTCH1, NOTCH2, NPM1, NRAS, NRIP1, NSD1, NTRK1, NTRK2, NTRK3, NUP214, NUP98, NXF1, PAK1, PALB2, PARN, PCDHA1, PDGFRA, PDGFRB, PDS5B, PHF6, PHIP, PICALM, PIGA, PIGT, PIK3C2A, PIK3CA, PIK3CG, PIM1, PIM2, PML, PPM1D, PRDM16, PRF1, PRMT1, PRPF8, PTCH1, PTEN, PTPN1, PTPN11, PTPRD, PUS1, PXDNL, RAD21, RAD21L1, RAD51, RAD51C, RAF1, RB1, RBBP6, RET, RFWD3, RIT1, ROBO1, ROBO2, ROS1, RPL11, RPL15, RPL26, RPL27, RPL31, RPL35A, RPL5, RPS10, RPS15A

Column: bcd-21-0192_table_s1-s21_suppst1-st21.xlsx-ST3-Unnamed_3
Caption: Click here for additional data file
Genes (89): CAVIN2, RPS17, RPS19, RPS24, RPS26, RPS27, RPS28, RPS29, RPS7, RRAS, RRAS2, RTEL1, RUNX1, RUNX1T1, S100A8, S100A9, SAMD9, SAMD9L, SBDS, SBF2, SDHA, SETBP1, SETD1A, SETD1B, SETD2, SETX, SF1, SF3A1, SF3B1, SH2B3, SKI, SLC19A2, SLC25A38, SLX4, SMARCA4, SMARCD3, SMC1A, SMC3, SMO, SOS1, SPI1, SRCAP, SRP54, SRP72, SRSF2, STAG1, STAG2, STAG3, STAT3, STAT5B, STK11, SUZ12, SVEP1, SYK, TAF6, TCF4, TERF1, TERF2, TERT, TET2, TINF2, TLR2, TNRC18, TP53, TPP1, TRNT1, TSC1, TSC2, TSR2, U2AF1, U2AF2, UBE2A, UBE2T, UBR4, UBTF, USP9X, VEGFA, VHL, WAPL, WRAP53, WT1, XRCC2, YARS2, ZBTB7A, ZEB2, ZFPM1, ZNF318, ZNF687, ZRSR2

Column: bcd-21-0192_table_s1-s21_suppst1-st21.xlsx-ST4-Unnamed_6
Caption: Click here for additional data file
Genes (148): ABL1, AGL, ALAS2, ALK, ANKRD26, APC, AR, ARID1B, ARID2, ASH1L, ASXL1, ATF7IP, ATG2B, ATM, ATR, ATRX, BAP1, BCL11B, BCL2, BCOR, BCORL1, BRCA1, BRCC3, BRIP1, CBL, CDH23, CDKN2A, CEBPA, CHEK2, CLCN6, CREBBP, CSF1R, CSF3R, CSNK1A1, CTC1, CTCF, CUX1, DDX41, DHX15, DNMT3A, DST, EGFR, ELF1, EP300, EPOR, ERBB2, ERBB3, ERCC4, ETS1, ETV6, EZH2, FANCA, FANCC, FANCF, FLT3, GATA1, GATA2, GIGYF2, GNA11, GNAS, GSE1, HCN1, IDH1, IDH2, IGF1R, IKZF1, JAK1, JAK2, JARID2, KANSL1, KDM5A, KDM6A, KDR, KIT, KMT2A, KMT2C, KMT2D, KRAS, LUC7L2, MED1, MGA, MN1, MPL, MTOR, MYB, MYC, MYH11, MZF1, NCOR2, NF1, NFE2, NOL3, NOTCH1, NPM1, NRAS, NSD1, NUP214, NXF1, PDS5B, PHF6, PHIP, PIK3C2A, PML, PPM1D, PRDM16, PRMT1, PRPF8, PTPN11, PTPRD, RAD21, RET, RIT1, RPS24, RTEL1, RUNX1, SAMD9, SETD2, SETX, SF3B1, SH2B3, SLX4, SMARCA4, SMC1A, SMC3, SOS1, SRCAP, SRSF2, STAG2, STAT3, STAT5B, SUZ12, TAF6, TERF1, TET2, TINF2, TNRC18, TP53, TSC2, U2AF1, UBTF, USP9X, VEGFA, VHL, WT1, XRCC2, ZBTB7A, ZFPM1, ZNF687

Column: bcd-21-0192_table_s1-s21_suppst1-st21.xlsx-ST5-Supplemental_Table_S5_Enrichment_of_genetic_lesions_in_AEL_n_124_compared_to_non-AEL_n_409
Caption: Click here for additional data file
Genes (24): ASXL1, BCOR, CBL, CEBPA, DNMT3A, FLT3, IDH1, IDH2, KIT, KMT2A, KRAS, NPM1, NRAS, PHF6, PTPN11, RUNX1, SF3B1, SRSF2, STAG2, TET2, TP53, U2AF1, USP9X, WT1

Column: bcd-21-0192_table_s1-s21_suppst1-st21.xlsx-ST8-Supplemental_Table_S8_Enrichment_of_genetic_lesions_in_NPM1-mutated_AEL_n_18_compared_to_non-AEL_n_101_GroupB
Caption: Click here for additional data file
Genes (8): DNMT3A, FLT3, PHF6, PTPN11, SMC1A, STAG2, TET2, WT1

Column: bcd-21-0192_table_s1-s21_suppst1-st21.xlsx-ST9-Supplemental_Table_S9_Enrichment_of_genetic_lesions_in_STAG2-mutated_AEL_n_22_compared_to_non-AEL_n_11_GroupC
Caption: Click here for additional data file
Genes (7): CCND3, CEBPA, FLT3, KMT2A, RUNX1, SRSF2, TET2

Column: bcd-21-0192_table_s1-s21_suppst1-st21.xlsx-ST10-Supplemental_Table_S10_Enrichment_of_genetic_lesions_in_triple-negative_AEL_n_34_compared_to_non-AEL_n_265_GroupD
Caption: Click here for additional data file
Genes (9): ASXL1, BCOR, FLT3, PHF6, RUNX1, TET2, U2AF1, USP9X, WT1

Column: bcd-21-0192_table_s1-s21_suppst1-st21.xlsx-ST11-Supplemental_Table_S11_Enrichment_of_genetic_lesions_in_EML_n_61_compared_to_MDS-EB_n_229
Caption: Click here for additional data file
Genes (21): ASXL1, BCOR, CEBPA, DDX41, DNMT3A, EZH2, IDH1, IDH2, KMT2A, NPM1, NRAS, PHF6, PTPN11, RUNX1, SRSF2, STAG2, TET2, TP53, U2AF1, WT1, ZRSR2

Column: bcd-21-0192_table_s1-s21_suppst1-st21.xlsx-ST14-Supplemental_Table_S14_Enrichment_of_genetic_lesions_in_STAG2-mutated_EML_n_13_compared_to_MDS-EB_n_21_GroupC
Caption: Click here for additional data file
Genes (10): ASXL1, BCOR, CEBPA, EZH2, IDH2, KMT2A, NRAS, RUNX1, SRSF2, TET2

Column: bcd-21-0192_table_s1-s21_suppst1-st21.xlsx-ST15-Supplemental_Table_S15_Enrichment_of_genetic_lesions_in_triple-negative_EML_n_21_compared_to_MDS-EB_n_136_GroupD
Caption: Click here for additional data file
Genes (18): ASXL1, BCOR, CBL, CUX1, DNMT3A, ETV6, EZH2, GATA2, KMT2A, PHF6, RUNX1, SF3B1, SRSF2, TET2, U2AF1, USP9X, WT1, ZRSR2

Column: bcd-21-0192_table_s1-s21_suppst1-st21.xlsx-ST16-Supplemental_Table_S16_Upregulated_and_downregulated_genes_during_erythroid_maturation
Caption: Click here for additional data file
Genes (186): ABHD4, ABLIM1, ACSL6, ACTA2, ANKRD33, ANKRD9, APOBEC3A, ARG1, ARG2, ARHGAP27, ARL4A, ARRDC2, ASAP3, ATF3, ATG14, ATOSB, ATP1A3, B3GNT8, BCAM, BCL2L1, BCL6, BPGM, C1orf116, C5, CCDC24, CCNG2, CDC42EP1, CDKN2B, CDKN2D, CFAP161, CHRM4, CLEC2B, CLIC2, CLN8, CNPPD1, CPEB4, CREB3L1, CREBRF, CRHBP, CRYM, CYP4F12, CYP4F3, DAPK1, DCAF12, DDIT3, DEPP1, DUSP5, DYSF, E2F2, EGR1, ELF3, FBXO30, FHDC1, FLACC1, FOS, FOXO3, GABARAPL1, GDF15, GJC2, GMPR, GPR146, GPX3, GULP1, GZMM, H1-2, H2AC25, H2AC6, H2BC21, H2BC5, H3C10, HBA1, HBA2, HBB, HBE1, HBG1, HDAC5, HEPACAM2, HEXIM1, HLA-A, HMOX1, HOXB9, HPD, IBA57, IDS, IFIT1B, IL10RA, IL1R1, IL6ST, IRAK2, ITGB5, KIAA0232, KIAA0513, KRT1, LPIN2, LRRC2, MAFF, MAP1A, MAST3, MERTK, MFAP3L, MICAL2, NATD1, NCOA4, NR4A2, NSUN3, OR2W3, OSGIN1, OSR2, PAPPA, PCSK1N, PCSK6, PDZK1IP1, PHOSPHO1, PIK3IP1, PINK1, PLCL2, PLEK2, PLVAP, PNKD, PNRC1, PPBP, PRDM1, PRRT3, PTK2B, PTPRF, PTPRH, R3HDM4, RASD1, RASGEF1B, RASGRP3, RBM38, REM2, RHBDF1, RHD, RHOB, RIOK3, RNF10, RNF11, RRAD, RSAD2, RUNDC3A, S100A10, SERPINF2, SERTAD1, SESN3, SGIP1, SLC14A1, SLC2A1, SLC43A2, SLC6A19, SLCO2B1, SLFN14, SMIM24, SMOX, STYK1, TBCEL, TCEANC, TCP11L2, TECTA, TENT5C, THEM5, TMC5, TMCC2, TMEM158, TMEM233, TMEM86A, TNFSF18, TNS1, TREML2, TRIB3, TRIM58, TRPV2, TSC22D3, TSSK3, TTC39A, TUBA4A, TUFT1, UBAP1, UBE2H, UBXN6, VASN, WASHC2A, WDR26, XPO7, YPEL3, ZFAND5

Column: bcd-21-0192_table_s1-s21_suppst1-st21.xlsx-ST16-Unnamed_1
Caption: Click here for additional data file
Genes (189): ABHD14A, ABO, ACACB, ACCS, ACP6, ACSBG1, ADGRA3, AFAP1L1, AKAP1, AKR1C3, ALDH18A1, ALKBH2, APBB1IP, APOC1, APOE, ARHGAP22, ARHGEF6, B3GALNT1, BBS2, C20orf96, C2CD2, CACHD1, CARD16, CBX2, CCDC169, CCDC8, CDCA7, CDK6, CITED1, COCH, CPVL, CRACR2A, CRYL1, CRYZ, CSF2RB, CTSE, CXADR, CYTL1, DDN, DEF6, DENND5B, DES, DNAAF9, DNPH1, DPEP2, DPPA4, DPY19L4, EBPL, EPCAM, EPHB4, FADS2, FAIM, FAM124B, FAM161A, FAM171A1, FAM178B, FBXO6, FCGRT, FGFR1, FKTN, FNDC8, GAL, GAMT, GAS6, GASK1B, GDPD1, GIMAP2, GSTA4, HES5, HILPDA, HMGA2, HPDL, ICA1, IDUA, IFITM1, IL7, ITPRIPL1, KANK1, KCTD15, KHK, KIAA1671, KIT, KLHL5, KRT13, LDHB, LDLRAD4, LHFPL6, LRG1, LTBR, MACF1, MAGED1, METAP1D, MGMT, MLC1, MOB3B, MRI1, MSRB3, MYB, NBPF3, NDN, NEFH, NFKB1, NIBAN2, NLE1, NOPCHAP1, NREP, NSMAF, NT5C3B, NT5DC1, NTHL1, NUBPL, OAF, PALM, PANK1, PARP15, PAXX, PCBD1, PCSK9, PEX11A, PFKFB4, PGAP4, PICK1, PLPP4, PLXND1, POGLUT2, PPARGC1B, PPM1H, PREX1, PRKAR1B, PRKCH, PRSS57, QTGAL, RALB, RANBP17, RCN3, RIN3, RIOX2, RNF130, RNLS, RPGRIP1L, RRAGD, RTL6, S100A4, SAMD10, SCARB2, SDHAF3, SELENON, SEMA4C, SFXN4, SLC10A4, SLC16A9, SLC19A1, SLC25A15, SLC25A43, SLC27A2, SLC27A5, SLC29A2, SLC35F2, SMIM10, SMYD3, STAT5A, STK32C, SYNGR1, TBC1D4, TCTN2, TESMIN, TFAP4, THNSL1, TIPIN, TMEM117, TMEM14A, TMEM177, TRAF3, TSEN2, TSPAN6, UNG, XYLB, ZBTB38, ZC4H2, ZNF232, ZNF248, ZNF512B, ZNF519, ZNF618, ZNF69, ZNF711, ZNF74, ZNF835, ZNF90
